Paper: PMC11986111
Gene lists read by software from the paper's tables and supplementary files (Rummagene). Names were converted to human gene symbols, whatever the organism studied; row order is not kept.

Column: 41598_2025_Article_97264.nxml-Table_3-Functions; 41598_2025_Article_97264.nxml-Table_4-Functions
Genes (7): F5 F9 F2 ATP5PF F3 F7 F8
